Paper: PMC12116798
Source: Rummagene, which extracts columns of genes from supplementary tables. Genes are given as human symbols even where the study used another organism, and not in the table's order.

Column: 42003_2025_8193_MOESM4_ESM.xlsx-sheet1-GENE
Genes (2190): FBN1, SLC52A2, PDE3B, KMT2C, CLTC, SCARA3, SQSTM1, TANC1, UTP6, DNMBP, CTNNB1, PUM1, PARP4, DRC2, ZDHHC8, TICRR, CIITA, ANKLE2, UBE2O, SLC35A4, LRRC8A, PLEKHG5, SPATA21, YKT6, MTPN, HIVEP1, HEATR5A, ZMPSTE24, DEAF1, SIN3B, CDHR2, RETREG2, STAT5B, NELFB, PLEC, ARNT2, MPZ, ETS1, PTDSS1, SMIM35, NT5DC3, CTSC, KLF16, ULK1, SH3PXD2A, PPP1R26, SLC71A2, SACS, POFUT1, CAMSAP2, DCAF12, HERC1, CHPF2, BCORL1, JUP, ZNF496, ATP8A2, CKAP5, CRTAC1, DNAJC6, CNNM4, KLF13, L1CAM, MEX3C, CHST3, ICMT, EP400, ATP4A, TGFB1, TCERG1, NPTX2, TRIM8, TPD52L2, KLHL4, ADAMTS9, PRR14L, KIF1B, MGST1, MOV10, AMN, HPCAL1, ANAPC5, SIPA1L2, CCDC97, ADCY6, FADS2, PMEPA1, ACSS2, PROS1, L3MBTL2, HECTD1, LRBA, ECE1, SBF1, CRK, ADAMTSL1, ZCCHC24, SLC27A6, RNF213, RHOT2, GALNT16, DENND4B, SLC39A14, PDE4DIP, HMGCS1, SACK1H, DGKD, TRAPPC9, FAM120AOS, EFHC2, LSS, LRIG3, TRIP12, WARS1, WWC1, EPOP, CCT7, DAB2IP, YRDC, HMGA1, HECTD4, VCL, ANKRD18B, ARL8A, ACLY, PDXK, ZNF843, PIGG, WDR82, AFF1, CBX4, FEN1, CDC37, TOLLIP, SELENOI, SNTB2, CYP1B1, SMCHD1, SYNJ2, NDST1, MROH8, OSBP, PAX8, EPB41L4B, HSP90AB1, C2CD2, DMRTA2, LTBP4, NACC1, SEMA4C, FMNL3, SPATA20, SHKBP1, HSPA8, SRCIN1, BACH2, UBR4, PRPF40B, ABL2, ABCB1, DBN1, CD44, SARAF, VMA12, PCDHA4, UQCC2, YIPF2, PCDHA7, GRB2, WDR81, SELENOW, PDS5A, APBB2, PCDHA2, COL8A1, TRIM32, RTEL1, EIF2AK4, ACVR1, PCDHA8, SREBF2, ELF4, CHST1, NR2F6, MAPK14, NLRC5, CBX6, BLCAP, CTDSP2, KPNA6, PDE1C, NUP88, CASTOR2, CDC42BPA, NOTCH2NLA, CCNL2, SUPT5H, EFHC1, SBNO1, SNRNP70, BTD, FAABTP, RARG, PDE10A, LONRF1, FBN2, LRRC8B, SON, IDS, SLC26A6, ITGA6, IFRD2, WRNIP1, GAS6, ALDH16A1, JCAD, MLEC, UCK2, EWSR1, PSMF1, ZNF304, BTF3L4, ANKS1A, XXYLT1, DSEL, SMAP2, ZMYM3, USP20, ABCA3, PCDHA12, SIAE, PCDHA6, BHLHE40, TGFBRAP1, KIF26A, ZSWIM6, GTF3C5, VKORC1L1, IER2, SAMM50, MIB1, ACTR5, DPYSL2, ATG4B, CSNK1G2, MCTP1, TASOR2, KLHL28, APLN, VPS13C, KATNB1, SLC22A5, NCOA5, GTF3C4, NT5E, CFL1, SLC16A8, PRKCSH, RANGAP1, TMEM63A, SLC30A1, TMEM198, DHRSX, FOXK1, ATG16L1, CLMN, AXIN1, ING5, UGT8, SLC25A1, PTP4A2, CNNM3, CPD, CD276, KLHL29, CENPB, SLC12A2, EIF4EBP2, ANKRD44, SNX19, AGAP1, LAMB2, RCC2, ZNF275, APEX2, HK1, CHPT1, MCC, CPA6, TRPC4AP, FARP1, MSL1, TLN1, ZMYND19, PEBP4, GALNT2, MARVELD1, ABHD12, MYDGF, PPP1R15B, SP4, HEATR1, TRIM35, SLC16A3, PBRM1, JADE2, SPNS1, TLCD1, CCDC59, BOK, EDC3, SH3GL1, TSPAN9, PTPRM, STXBP1, RAB11FIP3, ABCB6, MYCBP2, BCOR, CENPV, BANP, ELL, ZNF579, HMGXB3, BBS2, FOSL2, SPRING1, MLLT6, UTP20, MTG1, SLC2A1, PRRC2A, DNAJC25, IRAK1, LTO1, IGF1R, PTRH2, CARNMT1, MTDH, ASL, MAP7D1, IFITM10, MTCL2, SLC35E4, EIF4G1, SEPTIN5, SUPT6H, CD2AP, TDRD7, PRKAA2, PDZD8, TM4SF1, TMEM230, SHROOM3, TSR3, TMED9, NOC2L, PPP1R9B, EFR3B, PPP6R2, TMEM245, ARHGEF40, GLI3, CHP1, MYH9, OXSM, SNX32, GNA13, ASCC3, EIF4EBP3, CUL7, BIRC3, RHOBTB2, FOXK2, CLSTN1, CERS6, ABHD15, DAPK3, CDIPT, ANP32E, LAMB3, FNDC3A, TBC1D13, BICRA, SLC26A2, RAB3B, DUSP8, SNN, RAB11FIP4, PRTG, ZC3H4, PGM3, WLS, RFX7, PGAP6, MEF2D, BCL9L, RBM14-RBM4, EXOC7, CREB3L2, XPO7, PMPCA, MN1, PC, CIAO3, KDM4C, ENC1, MTMR12, RAD54L, MBP, C4orf36, SESN3, MAST4, CSNK1E, AKAP13, MYORG, NUBP1, TRIO, RBM47, CDC42BPB, STAB1, GDI1, NUDCD3, IRAK2, DYNC1H1, STK32C, RNF145, ATF6, PDK3, UNKL, BCL2L1, ADARB2, NOD1, MFAP2, PLOD3, HK2, SMG1, GALC, RRAGD, MORC4, CRY2, NDUFV1, NAPG, HEXB, PEX11B, NUP93, SMPD1, COL4A4, TUBA1A, TBC1D20, USP39, SPTAN1, SYNM, MAFG, CRKL, SETD2, TSR1, ARMC5, FAM237B, OGFR, DOCK7, TMEM87B, MAP3K9, ATL2, VPS53, DAG1, TMEM79, TNPO3, PRKDC, AKT1, ABHD2, ADAMTS1, LMF2, MIDEAS, SIGMAR1, AURKB, PCNX3, SLC60A2, TMEM64, NTN1, MC1R, SLC31A1, RAB11FIP5, STPG4, TTC38, AMFR, RNF26, FLRT2, SNX14, CERT1, FBXL18, MIDN, LRP10, GPHN, IMPDH1, NOXO1, LSMEM2, PIKFYVE, TMEM259, SETD7, C22orf39, TNFRSF10B, OBSCN, TTC27, MAP2K1, TSPAN4, SETD1B, CBL, RALGAPB, PIK3R4, FAM120A, CLN5, TATDN2, SLC25A37, PGK1, TRIM68, FZD4, DCTN5, EHMT1, PCDHA5, CHD3, TNFRSF1A, ZKSCAN7, GNPTAB, DNAJC5, SLC38A10, PSMD11, OLFML2A, VANGL1, PANK1, SLC39A3, ANKS6, UNC93B1, NAB1, ANKEF1, ALG11, GLMP, NNT, RNASEK, MTSS1, DYNLL2, TMEM181, PHYHD1, SLC16A13, SHCBP1, DRAP1, SLC38A2, MICAL3, NXPE3, TEAD4, FSCN1, VPS28, TOR3A, ZFYVE26, MED24, SOCS7, DIP2A, MACF1, NAA50, KCNAB2, ZSCAN29, PRKAR1B, CLCN7, PSMD2, ATP2A2, SDC3, SLC30A7, BACC1, HDGFL1, EGLN1, PLXND1, ATM, LRRC58, LAMP2, BMPR2, ATP1A1, HPS5, SLC35E1, AVL9, PFKM, METRN, ACO1, P4HTM, RPS6KA1, CASK, COL5A2, NCOR2, SNX11, DDR1, PERCC1, UGGT1, ESPNL, CCT3, CTH, MLXIP, CEP170B, ATR, TUBGCP5, PIP4K2C, GTPBP1, SART1, MVP, MAN1B1, CD9, DOT1L, NPC1, TNFSF13, CERS2, POU4F1, TCF20, ZDHHC11, MARCHF8, SH3BP5L, LONRF3, TENT4A, TCF25, ANXA4, SLCO5A1, CASP8, CLN3, NOTCH2, LRP8, GAA, GALNT11, MBTPS2, CHRNE, MGRN1, ATP2B1, ANKRD28, DSTYK, MYL6, LIFR, ARSB, SEC16A, NEURL4, STT3A, SH3GLB2, PDPK1, SLC39A1, AHNAK2, ARF1, PHLDB1, PLD4, PHC2, TNPO1, NPLOC4, PSD3, ITGB4, TKFC, HAGHL, KIRREL1, LAMA1, ATP7B, ZNF318, COL4A6, LSM14A, ARSA, ACTR1A, DOK6, ZSCAN5A, TTC3, CEP97, BCL2L14, AMPD3, PTK2B, MEST, FMN2, KLC1, HIPK2, MTMR4, CTDSPL2, VPS33B, PRRG2, MALT1, SLC20A1, DHX30, CCDC192, YTHDF1, RTL6, RABL6, CHMP6, JMJD1C, TNFRSF21, ITPR3, KBTBD2, PTPRF, BSCL2, GPRC5A, ATP9A, DEXI, CLDN1, G6PC3, LIMD1, GSE1, MARF1, C2orf81, TRIM11, TMEM182, CAMTA2, SENP1, CTSL, XRRA1, ANKRD52, TNR, KAT14, TAF4, PTPRS, SELENBP1, ARHGAP21, PNPLA6, LPIN1, PPP2R1A, ITGA2, PCSK2, TBC1D9, TOR1AIP1, GPC1, CPA4, TRRAP, PCNX1, TMEM70, PTPN14, BCAT1, HGS, SCCPDH, HM13, PKD2, KIF4B, SCARB1, MYH7B, SPIRE2, NLRX1, PHF2, XYLT1, EFNB1, FAM120C, PDPR, CEP350, ATP11B, BIN1, CAPN2, ATP6V0D1, ZBTB39, BIVM-ERCC5, NEFL, DCAF7, RAI1, C1orf226, TPCN2, YY1, SNAP47, COL12A1, SEC61A1, ARPC2, ACTN1, GUCY1A2, PMVK, SPTBN1, HPS1, CHPF, PGM2, CEP250, MXD4, SMG7, SETD4, TENT5A, TMEM184C, RRBP1, NRCAM, LDLR, LRFN1, NCOA3, TBX3, LRPPRC, CRMP1, TM9SF1, JAG1, TRIB1, MTOR, NOP9, CPT2, DOLK, TBL1X, JUN, NR2F2, INTS7, PLBD2, UBA1, SPRED2, ELOF1, WDR7, C11orf65, B4GALT1, PTGES, LRRC26, PCDHA11, PRPF8, ACTG1, TSKU, NOTCH3, CUX1, ULK2, DYNC2I1, IL36RN, TTC19, DHCR7, AP4S1, TMUB2, SEC23B, SLC9A7, JAG2, RBFOX3, STAT3, NF1, MCAM, PTPRJ, RCC1L, TNRC18, B4GAT1, C1orf122, PCIF1, GABRA3, GLS, NLRC3, PPP2R1B, KIAA2013, UNC119B, CARM1, PITHD1, STAT6, DHX9, GPR27, ERP29, IL17RA, RFLNB, RPN2, RPL27A, PYGO2, RDX, HIRA, PACS2, RANBP2, AFG2B, COL5A1, FABP4, BLTP2, LIMK2, HUWE1, HEG1, CALM2, UBAP2, TMEM237, PLEKHM1, ST3GAL1, CHST15, TRIP10, URGCP-MRPS24, SEL1L3, WBP1L, TANC2, GCN1, CD2BP2, SIPA1L3, CFAP157, DHX8, ZNF81, P4HB, XPO5, USP31, CYB5D2, PSME3, MSMP, IBTK, UBFD1, IPO5, TLE3, ARHGEF2, KCTD2, GOLGA7B, PLAGL2, EPHX1, SERPINE2, NEDD9, MMS22L, PRKX, ADGRG2, SFN, RC3H2, SLC9A2, VTN, B4GALT2, DENND5A, TBC1D8, SLC25A35, TMX1, FASN, CEP85, CRTC3, TRMT61A, PKN1, MOGS, ITPR2, CHRM3, H3-5, TUBA4A, ATP10D, DOCK6, ATXN7L3B, PRKAB2, PPP1R27, NBEAL2, PDE1A, SELENON, POLR1B, UBN1, LCMT1, LUC7L, PAK3, PALD1, MET, ENO1, ZNF316, NEURL1B, PAPSS2, TTLL5, DST, RAPGEF2, PNMA2, DENND2B, FEZ1, WASF2, TSC2, TOGARAM1, THADA, SARM1, MYO5A, SPTBN2, GPR161, ADCY9, ARF3, PLXNB2, HLA-B, SMIM7, MED13L, FNIP2, NIBAN2, ZNF451, RAD54L2, ITGAL, KANSL2, GNA12, CIDEB, ASF1B, MED14, CLN6, HDAC4, ARK2N, CTNND1, LYST, NEMP1, STK17A, SLC35B4, ST3GAL5, TRAPPC10, KIFC1, FOXJ3, HCFC1, ABLIM1, ARID2, ENTPD4, NOP2, CHST11, WIPI2, SGPL1, TADA2B, UBL4A, ITPKC, BRD2, C17orf100, SLK, RASAL1, TXNDC5, CIZ1, LMNB2, NUFIP2, ADCY1, CCDC9, BID, HERC4, MFSD11, TOB2, MGAT1, TJP1, HRH1, BMERB1, C1orf167, CAMK2B, CCNK, GPR37L1, GEMIN5, EPB41L1, PLEK2, CANT1, OSGIN1, PWWP2A, EMC1, GATAD2B, BRI3BP, RNF24, SPPL3, FAM234A, UPK2, SUN2, SLC8B1, NOMO1, FBXL6, NETO2, P4HA2, TXNDC11, GRN, NUP210, PSEN1, TSGA10, ANKRD9, RAP2B, ADGRL1, MYO9A, CFI, RAP2C, NME3, LETM1, SP1, CRYL1, SSH1, SERTAD2, ATP6V1B1, BAHCC1, POM121C, BRD9, DDHD1, STRADA, PPP2CA, KIF5B, PRSS23, MMS19, BIVM, FHDC1, POLR1A, SRC, PAN3, TUBB3, DHX37, KLHL8, ADGRG6, PTPRB, PIK3C2B, APLP2, SLC12A9, ODC1, PTPRG, HMG20B, HPS6, HACE1, XYLT2, MECOM, ZNRF1, HEATR3, APMAP, LAMC1, ADRA2C, VPS41, IPO4, TVP23A, ZNF660, G3BP1, NEDD4, GREB1L, ARHGEF12, TMEM132A, CDC26, RTN4, SMC1A, ALAS1, GNPTG, DHRS13, GID8, PARN, CDS2, TLE1, GPR176, KIF1C, NDUFS2, SCAMP2, YLPM1, TUBA1B, WDR35, MCMBP, PLEKHA8, KDM6B, ZDHHC5, CTU2, FKRP, RAMP3, CRIM1, TECPR1, ALKBH5, SLC20A2, SHBG, NUDT19, CLASP1, HAPSTR1, NAV2, U2AF2, PPFIA1, TGFBR3, UHMK1, ZYG11B, KAZN, TXNRD1, MGAT5, LMAN2, LTBP3, SIVA1, GABRB3, ASPNAT, AGFG1, NIPA1, SAMD1, SEMA4F, ZNF500, GLB1, KEAP1, BRPF3, TRANK1, PCDH7, OR10H4, FASTKD4, GRK2, MARS2, USP36, BAZ2A, CKAP4, ASMTL, TUBB4A, PRRT2, THSD4, ENTPD6, RNF121, EIF3B, LRFN4, BTBD7, SLC5A10, SOWAHC, FAM81A, IGF2R, ACVR2A, SACK1D, ESYT2, NFE2L1, NF2, USP9X, TTC7A, RETSAT, CDK5, VPS18, ZC3H11A, PCDHA3, SMAD2, STIM1, DIDO1, EEF1A2, CCAR2, IL17RD, BAIAP3, AGPAT3, PRR12, EIF4E3, PITPNC1, UBXN2A, PLCXD1, DNAH10, GCLM, DIAPH1, GFPT1, LRP6, NUP188, LIMK1, TCAF2, OXLD1, SLC25A44, RASAL2, ATG9A, REC8, CTBP2, MAPK1, GPC4, EGLN3, DPY19L1, FBXO11, AMPD2, TBC1D16, STEAP2, MYO1B, ARHGEF37, UVSSA, ECPAS, SLC45A4, TRAPPC8, SLC5A6, TRIM6, LTV1, RABGAP1, TUB, ITPKB, TRIM25, NHSL3, PANX1, PCBP1, ASAP2, MCM2, CLASP2, NUMA1, CMTM4, RPAP1, ZFHX3, DHX33, BRF1, MINK1, OPN3, NID2, UBE3B, AFG3L2, CFAP119, ANKRD33B, CEMIP2, ADAT1, TIGIT, DPP9, TNFAIP2, ADCY3, CEP72, SLC3A2, CD109, STK35, WDR11, GNB2, HNRNPL, AAK1, PPP1R18, BLTP3A, CABIN1, TMEM160, HECW1, EFNA5, TRAF6, PIGS, IPO9, CACUL1, ASTN2, URB2, SMURF1, SLC2A13, KIDINS220, GIPC1, CDC25B, PHTF2, PGM1, EIF4A1, MYH14, CNST, EML6, PAPSS1, CSNK1D, SMCR8, MBD3, PDE4A, DNER, ATE1, ATP1B3, INSR, SYNPO, NRIP3, TEX264, AFF4, UBR5, COLGALT1, AHCYL2, VLDLR, PRKCA, POGZ, SCAP, NEK8, TSPYL4, RNF34, PTPRD, SAMD11, ATP6V0A1, TRIM37, TAOK1, ZNF141, WNK1, DOCK10, AP2A2, TUBGCP2, TSPAN5, GLG1, NCAPD2, IRF2BP2, IP6K1, ZACN, NBAS, NALF1, DLGAP4, SLC36A1, SATB2, UTP14C, RBM15B, GAREM1, SLC29A4, ARFGEF3, SHC3, AMOTL1, PSMD5, ANKH, PRPF6, NECTIN1, LATS1, CDH11, ITPK1, PIK3CB, GBF1, PSAP, SLC44A1, ANO6, CCN2, RALGAPA1, TNS3, EGFR, DCTN1, ARAP1, CTDNEP1, CDK6, ATP6V1B2, VAT1, DUSP16, TLCD3A, SNX29, TOR1B, PAGR1, ABCB10, ITGB5, GNAT2, NEK9, SEL1L, CACHD1, DIP2B, GON4L, DNAJC25-GNG10, CD177, INTS1, TMOD2, EMP3, ITGAV, PALM2AKAP2, TAPBPL, NUCB1, CCER1, KLHL13, SLC6A16, PCDHA10, LMBR1, ARFRP1, GALE, NKIRAS1, LATS2, POLR3A, NFKB1, PCNT, TMEM179, SRRM2, FURIN, ELP5, LSM11, SMARCD2, TP53BP1, RIMKLA, TRA2B, SNRNP200, IER5, PGPEP1, NEUROD2, EXTL3, CDC14B, MADD, NAT14, FLNA, SRR, ZC3H12A, ALB, ZMIZ1, ARHGEF11, SLC35F5, HOOK2, GPAT3, ABCC2, AP1M1, FOXQ1, IRS1, PLXNA2, CCDC85C, GPD2, DHX16, FLOT2, GRWD1, CLPTM1L, PUM2, NSMCE1, DDX24, FBRSL1, TTC7B, RAP2A, RMDN3, ZDHHC24, CELF1, TBCD, GPRIN1, DENND11, EXOC6B, MIEF1, HIF1AN, HERC2, KIAA1549, PKD1, MARCHF6, TMBIM1, OSBPL8, CSGALNACT1, GRAMD1C, ACTN4, HS6ST1, LRRC41, ACSL1, YWHAB, GEMIN4, ATP13A1, BCAN, CSNK2A2, ZNF431, ARB2A, FLVCR2, DENND4C, BMP1, RREB1, CHD4, DUSP5, DENND5B, FABP5, FZD7, DDAH1, P3H4, FBXL17, PCDHA1, UTRN, JUND, TRIP6, RUBCN, CIC, INTS2, HMBOX1, LPP, LAMA5, MYO1D, MRNIP, MYBBP1A, DGCR2, FBXL14, B4GALNT4, DNM2, METRNL, ACVR1B, RERE, CHMP7, DCBLD2, AMOTL2, EDEM1, NR1D2, SZT2, F11R, SLC4A10, GOLGA3, PXN, EPHA5, SLC7A11, MMAB, HELZ2, EOLA2, RPAIN, LGALS3BP, CHMP1A, IL18R1, RNF187, IGFBP2, XPO6, CYFIP2, DDIT4, ZNF346, HTT, SZRD1, ATG2B, IRS2, SLC15A4, TRIM28, TPCN1, CDK12, LRRC59, STXBP5, SCD, NAP1L4, IL6R, PPP2R2C, ST3GAL6, H6PD, LPCAT4, PUS7, CDC34, SH3RF3, AGAP3, CKB, NFIC, FOS, VCP, KDM5A, GTF3C1, BPNT2, KRT19, NDUFA10, ZKSCAN1, RPTOR, MGAT4B, ARHGEF4, VPS37B, AHR, ASPA, NDOR1, TREH, CUEDC1, LRFN3, RFWD3, USP54, FGF13, LONRF2, GTPBP3, PRRC1, SREBF1, URB1, NCKAP1, CC2D1A, PHF8, RBM42, ZNF565, CDC42EP1, CRTAP, ATXN7L3, YWHAZ, TRIM6-TRIM34, AGPAT1, PTGFRN, MBTPS1, RNPEPL1, RUSC2, ASH1L, SLC15A3, MAPKAPK2, TMEM178B, USP22, ITPRIP, SDC4, STRN4, WDR3, DCAF11, PI4K2A, TMEM201, RNPEP, KLHL36, NET1, KLHL21, ZBED1, ANO10, CLIP2, LRRN2, SLX4, ERG28, MAP4K4, NFKB2, MAGI3, BCL7B, TMEM184B, CLUH, GNPAT, LIG4, TUBA1C, TEX261, ADPGK, MAP3K1, NT5DC2, SFT2D2, SOX4, AMZ1, NR3C1, ARPC5L, GLI2, ACADVL, CSK, SLCO4A1, FZD8, ADGRL2, B3GNT2, TAOK2, SMAD3, XPOT, RHBDF1, PEBP1, CTSD, VGLL4, OPHN1, LGR4, SOX13, CCDC106, MRAP, EBF1, SAFB, CA12, PIP4K2B, GPR37, HOXB3, CLSTN3, SYNE3, KDM5B, CHD8, ZBED4, SLC7A5, POMK, EPHB4, SCAMP4, PDCD11, NHLRC3, WDFY3, AREL1, ZRANB3, SLC4A2, VTI1B, ZNF850, CAND1, FAT4, SERINC2, TMEM87A, IQSEC1, INF2, PRDX1, BLTP1, MYO18A, HNRNPUL2, SCMH1, MAP2K7, PARD6G, ZNF516, LMNA, GAN, SLC7A1, IGSF3, CEBPB, ZNF503, CBR1, CCDC92, PLEKHB2, FAM168B, PIM3, TTC17, RBMS1, PPP5C, MTA3, BLOC1S6, AHCYL1, TTYH3, AGRN, COPA, UBR3, STK36, FKBP11, RNF40, WDR18, CPS1, FNDC10, XIAP, TARBP1, HOXB6, SLC7A6, SPC24, FAM174B, LPCAT1, MFHAS1, SUSD6, GFOD1, BAIAP2L1, PLCD3, FBXW11, FNDC3B, PNKD, FAM219A, ZBED6, DENND6A, SND1, KIAA0319, SETX, MBOAT2, RAVER2, GFER, SUGP2, B4GALT5, HMOX1, SLC7A2, GORASP2, ZNFX1, SCARB2, TUBGCP4, FMO5, PKM, PYGB, TPPP, ARRB1, SCPEP1, NCOA1, PTPA, ERC1, RAB11B, TTC28, MAP3K21, NAV3, CAMKK2, RBM14, ARFGEF2, ADARB1, CLN8, GABARAP, ATMIN, NLGN2, ANKRD33, NPR3, LAMB1, PTBP1, PRKCI, ERO1A, VAMP2, POMT2, OTUB1, MYO1C, SLC17A5, ZNF609, SLC49A4, STARD7, NUP155, MED13, FXR2, PIM1, GNS, NTN4, VPS4B, PHLPP2, EIF2AK3, TXNL1, TCEA3, SLC39A9, LCLAT1, ZC3HAV1, COP1, SH2B3, E2F7, RHOB, NEO1, SERINC5, TPRN, RUVBL1, CLCN5, FAF1, C1RL, SRD5A1, EDC4, TAS1R3, MCM7, HYOU1, GIT1, DSG2, CLPTM1, FHOD1, KANK1, TULP4, IGHMBP2, ITPR1, MBOAT7, NCOR1, AFDN, ZNF462, LARP1, SIRT7, PTRH1, BMP6, CNPPD1, IRF2BPL, PHF19, CTIF, COL6A1, STK16, GRINA, PARP12, B4GALT7, RPL3, ADGRE3, ZER1, POLR2A, TMEM47, DESI2, VPS13D, ZC3H3, BIRC6, UCK1, FAT1, MIER2, ATRN, FLNB, FRYL, SLC61A1, KDM5C, P3H2, HBG2, AP4E1, SMARCD3, GPAT4, NBPF10, HGSNAT, MAFK, NSD1, CAPN15, DPP3, SLC6A6, PNMA1, ZZEF1, UBTF, AKIRIN1, TFRC, NDUFB3, HLCS, RNF169, PI4KB, ECT2L, EPHA2, PITX1, SPAG17, WDR33, PPP3CA, TGFBI, JUNB, TNFAIP1, ABTB2, LNPEP, BCR, MEGF8, CBX5, NRG1, DLG4, EFCAB14, HIC2, PIGL, FNBP1, SLC30A3, INHA, CABP1, ZSCAN18, ELAVL1, CYBC1, B4GALT6, TGOLN2, CAMSAP1, DDB1, ZFHX4, E2F3, INPP1, UNK, CALR, KIAA1671, ZNF687, RGS16, AHNAK, MMACHC, ATP13A2, TRAM2, ZNF142, PTCH1, ZNF469, GAK, RGP1, TUFM, MYADM, PTDSS2, NOL6, ATG7, SLC9A6, CCND1, EVC, GOLGA8N, ZNF672, INCA1, SLC12A4, PTPN3, FAM53B, KCNJ12, PANK3, CLK3, GLTP, WNT5B, DVL1, DICER1, TMEM9B, RPS6KA2, NIPAL3, PPRC1, HNRNPM, GRIN3B, DUSP7, CHSY3, MAP4K3, RSKR, APEH, PDP1, ENTPD7, AACS, UBE3C, ZC3H7B, DPYSL3, SLC27A4, RAB5C, ARHGEF1, CCDC200, PGAP4, KLC2, CASZ1, POLD2, ALDOA, DUSP4, SLC1A5, SCYL3, PLEKHM2, CD81, MCM3AP, SLC41A1, SLC39A8, COPRS, LAPTM4B, UBE2Z, ARHGAP23, SLC6A8, RAB14, MCL1, C1orf198, KLHL5, LRP5, CHML, ZFPM1, LMTK2, UBQLN2, PDAP1, ATP6AP1, LYPLA2, ANXA6, VIRMA, THOP1, SEPTIN9, SIGLEC1, TMEM164, BCAR1, KIF21A, LRP12, NBPF9, UPF1, ILF3, KIF3B, TENM3, ADAR, CAMK2G, ELK4, DDX52, CCT8, ENTREP3, TNKS2, KDM2A, MGA, TNFSF9, ACER2, SLC75A1, ARPC1B, CAD, SLC23A2, HYDIN, MPRIP, PPARGC1B, URGCP, TM9SF2, TUBB, PIEZO1, SH3BP4, CYB561A3, NIPA2, AHCTF1, WDR6, CLIP4, UBIAD1, PIP5K1C, SLC29A1, RPRD1B, ARRDC3, MCOLN2, ARSJ, BSG, TMEM33, IPPK, ACACA, INTS5, KDM2B, PRRC2B, OSBPL11, CTDP1, DHCR24, PAPPA, SF3B3, TMEM184A, DNMT3B, SMYD4, JARID2, QSOX2, SYTL4, FN1, NKX2-3, KHNYN, MFSD12, RPH3AL, SEC24C, SGSM2, USP38, TBC1D30, KDM3A, ABCD1, SHROOM1, SEMA4B, TNRC6C, NUP214, DOCK5, DIRAS1, CHADL, SLC30A5, ASB3, KIAA0319L, PRC1, ERLIN2, QNG1, SPNS2, MZT2B, MTHFR, TUBGCP3, ADIPOR1, NALF2, PIP5K1A, TACC1, PPP1CA, PREP, PRPF4, XPO1, LMBR1L, AGO2, RAD9A, APPL2, ATP11A, FZD5, ZBTB20, TTLL12, TET3, RHBDF2, SLC2A3, ATP8B2, FRY, SORL1, PER1, PCDHA9, NRXN3, ZDHHC18, SH3PXD2B, DHX32, SLC12A7, PIGU, PPTC7, SCAMP3, CYB561D1, ABCC1, NCS1, PARP10, G6PD, ATL3, WDTC1, CUEDC2, C1QBP, USP34, AMBRA1, GLCCI1, SHC1, ELAC2, SLITRK4, IQGAP1, GCH1, GPR75, KMT2D, PKP4, CRAMP1, SESTD1, MED28, ARHGAP35, TWNK, BIRC5, PSME4, ECH1, FAM20C, EPRS1, SLC9A1, SLC38A1, ANKFY1, RAP1GAP2, ZMYND8, PHF20L1, GET3, MYOF, FBXO3, NSUN5, RAPGEF1, EFTUD2, MID1IP1, BGN, SLC39A5, ACOT2, GRAMD1B, CDCA2, SOCS3, FAF2, DOP1B, CERS5, SACK1G, SPATA6, C8orf33, EPHA4, MAP3K3, TRAF4, ZNF106, MAP3K11, DTYMK, MSH6, CACFD1, MAN2A1, HSPA5, SFMBT2, MMP15, ADGRE5, NR4A2, CIAO1, EI24, QTGAL, IGFBP3, SPAG9, CXCR5, PLPP2, ZBTB4, CRACR2A, KCNC4, TSPAN17, TLNRD1, NACC2, ABL1, GANAB, RNF11, ARF6, MAP3K2, PPP6R1, ZNF682, EIF4E2, SLC38A12
